Source: Rummagene, which extracts columns of genes from supplementary tables. Genes are given as human symbols even where the study used another organism, and not in the table's order.

Genes (384): MYL6, IARS2, ECHS1, DHX30, RPS16, PRDX2, SBSN, MRPS6, TST, COX5A, PAM16, MYDGF, MRPL4, GGCT, RPL18A, TIMM9, HADHB, ACTR1A, MRPS18B, ARPC1B, CALML5, MRPS5, RPS3A, MCU, ILF2, RPL21, IDH2, RPS14, RPL15, NDUFV1, MRPL24, CORO1C, FUBP3, ATP5F1D, RPL5, MRPL38, SCIN, EIF3I, SLIRP, HNRNPK, SRSF7, KATNAL2, NDUFS3, MRPL58, MRPL22, CANX, COX5B, TIMM50, CAPZA1, MRPL50, WDR77, MTPAP, NDUFS2, H4C1, RPS8, MRPL12, NDUFB1, ATP5PF, HADH, ACADM, NDUFA9, MRPL30, TFAM, CKAP4, YARS2, MRPS9, RPL30, GAPDH, SLC25A10, SDF2L1, CAPZB, MRPS21, IGF2BP3, RPL7, SFPQ, BANF1, COX17, RPL28, MT-CO2, ENO1, DBN1, COPRS, PDIA3, MRPL28, RPS23, AFG3L2, UQCRC2, MTCH2, MYO1C, FLNA, MRPS24, SAMM50, OXCT1, RPL23, OCIAD2, HDLBP, PPIB, CALR, UQCRB, DNAJB11, RPLP1, CASP14, MRPL27, COA3, MRPL39, RBM10, RPL9, ATP5F1B, TOMM22, HSPA5, HEXB, DIABLO, MRPS10, PDGFA, JUP, STK38, P4HB, MRPS17, SFXN1, MYO6, CSTA, CAPZA2, PRDX3, EIF4B, CTSZ, PHB1, SNRPD2, PYCR2, PRMT5, HSPD1, VCP, MRPS33, PRKCSH, MRPL46, DAP3, SLC25A11, MRPS30, BASP1, DLAT, MRPS35, RPS9, LONP1, RCN1, RPL3, ERH, ACAA2, NME1, IDH3B, ATP5PO, RPL10, GRN, COXFA4, IDH3A, PNPT1, SNRPD1, NDUFAF3, ACTR3, MRPL44, PRDX1, ATP5IF1, NDUFB6, MRPS7, MRPS12, RPS3, HAGH, MRPL55, ANXA5, VDAC3, NDUFA6, CYB5R3, RPN1, MRPL15, QKI, MDH2, RPL4, GOLGB1, PHB2, PTCD1, COX4I1, NDUFC2, SLC25A3, IGF2BP2, ZC3HAV1, ZRANB2, PTCD3, ILF3, RPL14, GNS, RPL34, ARPC1A, MRPS11, XRCC5, IGF2BP1, RPL12, MRPS2, MRPS34, IMMT, S100A8, RPS12, QPCTL, MRPL11, RPLP2, QPCT, ARHGAP42, ACTG1, MICOS13, VDAC1, ETFB, FASTKD1, ARPC3, SLC25A6, PPM1B, PDIA6, GEMIN6, ME2, MRPL45, MRPS18C, SSBP1, MRPL3, KGD4, MRPS28, MRPS27, C1QBP, MRPL40, HNRNPA2B1, AK2, LRRC59, PLGRKT, GLYR1, COX6C, KPRP, TOMM6, MYH9, PDIA4, DCXR, SRSF3, MARCKS, MRPL21, PDHA1, GANAB, NNT, CISD1, RCC1L, TMOD3, ALDH18A1, RCN2, SLC25A1, COX7A2, HNRNPF, DHX9, MRPS14, HNRNPL, COX6A1, RPL6, CISD3, NDUFA13, NDUFA7, MRPS22, ALDH2, YWHAE, MYO1D, MTX2, OCIAD1, HDHD5, MOV10, NPM1, SYNCRIP, PGRMC1, XRCC6, MT-ATP8, AGK, HSPA8, FASTKD4, RPL18, TOMM40, MRPL17, MRPL19, FASTKD2, TECR, STK38L, MRPL53, PRDX5, ATP5PB, HIBCH, ATP5PD, ARPC2, ALDOA, MRPL49, SUPV3L1, TRUB2, SRSF1, NDUFA8, PLD3, HSP90B1, PPIF, RPL13, AIFM1, HSPA9, MRPL20, LRPPRC, RPS15, RPS2, CTSB, TOP1, STOML2, NDUFB7, MRPL37, PDHB, UQCRC1, ETFA, CHCHD3, PTCD2, NDUFA5, LTBP1, ACO2, PSAP, OGDH, VDAC2, ATP5F1C, PABPC1, ACOT9, MRPS15, PGAM5, TIMM10, SDHB, ATP5MG, MRM3, OAT, DLST, MRPS31, ANXA1, GRSF1, TMSB4X, NDUFS1, RPL27A, RPL7A, PDHX, SHMT2, SLC25A13, HSPE1, SPTBN1, RPL32, ECH1, RPS13, MRPS26, HNRNPUL1, TUFM, CFL1, SDF2, MRPS16, CALU, S100A9, RPS15A, RPL35A, CLNS1A, PRH1, MTERF3, NDUFS4, MRPL13, HADHA, VAPA, ATP5F1A, HSD17B10, MRPS23, TXNDC5, MRPL1, MRPS25, HK1, ACAT1, S100A11, NDUFS6, MRPL14, SDHA, MTHFD1L, SPTAN1, COX6B1, MYH10, MRPL43, GRPEL1, SLC25A5, ACTB, CS, YBX3, PABPC4
Column: mmc2.xlsx-Table_S1-Gene_names

Paper: PMC11672691
